Source: Rummagene, which extracts columns of genes from supplementary tables. Genes are given as human symbols even where the study used another organism, and not in the table's order.

Genes (8): GFI1B, GATA4, MEF2C, FOXL2, NR3C1, FOXJ3, STAT1, RUNX1
Column: sciadv.adx5490_sm.pdf-3-TFs_with_Matching_Motifs

Genes (7): MEF2C, RUNX2, FOXJ3, GATA3, STAT2, GFI1, MEF2A
Column: sciadv.adx5490_sm.pdf-3-Unnamed_0

Genes (7): RUNX3, SRY, MEF2A, MEF2D, RUNX1, MEF2C, GATA2
Column: sciadv.adx5490_sm.pdf-3-Unnamed_1

Genes (6): CDX1, PROP1, MAFF, STAT1, TAL1, GATA1
Column: sciadv.adx5490_sm.pdf-3-Unnamed_2

Paper: PMC12757065
